Gene lists read by software from the paper's tables and supplementary files (Rummagene). Names were converted to human gene symbols, whatever the organism studied; row order is not kept.

Genes (22): TP53, ABL1, PIK3CA, EGFR, PTPN11, BRCA2, RET, APC, ATM, NRAS, FBXW7, JAK3, BRCA1, STK11, KRAS, PTEN, VHL, PDGFRA, IDH1, BRAF, RB1, SMAD4
Column: oncotarget-07-21556.nxml--Sequencing
Caption: for each tumor, the total N for each biomarker tested varied from 58 to 93**2**  Mutation rates of 48 genes tested by sequencingSMOHNF1AERBB4KDRGNA11FLT3FGFR2NOTCH1CSF1RAKT1IDH2SMARCB1MLH1CTNNB1GNASALKCDH1ERBB2FGFR1GNAQHRASJAK2MPLNPM1

Genes (24): ERBB4, ERBB2, GNA11, JAK2, NPM1, KDR, CDH1, GNAQ, MPL, HNF1A, ALK, IDH2, FLT3, NOTCH1, AKT1, HRAS, MLH1, CTNNB1, FGFR1, GNAS, SMARCB1, SMO, FGFR2, CSF1R
Column: oncotarget-07-21556.nxml--Sequencing_1

Paper: PMC5008305
